Source: Rummagene, which extracts columns of genes from supplementary tables. Genes are given as human symbols even where the study used another organism, and not in the table's order.

Genes (5): C4A, C5, C6, C7, C9
Column: fnagi-12-00048.nxml--Unnamed_7
Caption: postcentral gyri and right inferior frontal gyrus (IFG). Cluster numbers correspond to those in **Table 3**  Positive correlations between regional cerebral glucose metabolism and KART-estimated FSIQ score after adjusting for age and gender in Aβ-negative CN subjectsC4C5C6C7C8C9

Paper: PMC7066080
